Gene lists read by software from the paper's tables and supplementary files (Rummagene). Names were converted to human gene symbols, whatever the organism studied; row order is not kept.

Genes (144): AFF4 AR ARID2 ARRB1 ASXL1 ATF1 BARX2 BCL11B BCL3 BPTF BRCA1 BRD1 BRD2 BRD4 CBFB CDK7 CDK9 CEBPZ CHD2 CREB1 CREBBP CTCF CTRL DCP1A DDX20 DEAF1 E2F1 E2F4 E2F7 ELF1 ELF4 ELK1 ELL2 ERG ESR1 ETS1 EZH2 FGFR1 FOS FOXA1 FOXK1 FOXM1 FUS GABPA GATA1 GATA4 GLI2 GMEB1 GMEB2 GTF2B HCFC1 HDAC1 HDAC2 HDAC3 HEY1 HMGN1 HNF4G HOXA1 HOXB13 IRF3 JMJD6 JUNB KAT5 KAT7 KDM1A KDM5A KDM6A KLF10 KLF15 KMT2D LEF1 LYL1 MAFB MAPK1 MAX MAZ MBD2 MBD3 MED1 MNT MRE11 MYC NELFA NELFE NFAT5 NFATC1 NFYA NFYC NKRF NKX3-1 NONO NOTCH1 NRF1 OGT PAF1 PBX1 PBX2 PHF8 PML POLR2B PRKDC RBCK1 RBP2 RELA RFX1 RPE RUNX1 SAP30 SETD1A SIN3A SIN3B SMAD5 SP1 SP2 SPI1 SRC SUMO2 SUPT5H SUZ12 TAF1 TAF3 TAL1 TBP TET2 TFAP2C TFDP1 TLE3 TP53 TP53BP1 TRAF7 TTF2 U2AF1 USF1 USF2 VEZF1 WDR5 XBP1 XRN2 YY1 ZBTB16 ZBTB35 ZFX ZIC2 ZNF75A
Column: NIHMS1774555-supplement-Table_S6.xlsx-Sheet1-Factor
Caption: datasets across >1,100 factors using GIGGLE (Layer et al., 2018) (Figures S7D and S7E; **Table S6**)

Genes (9): ETV5 FOXA1 FOXN2 FOXO4 GATA3 HIVEP1 IRF1 NFKB2 TP63
Column: NIHMS1774555-supplement-Table_S4.xlsx-LNCaP_MRA-LNCaP_NCOR2_UP
Caption: using a previously compiled ~4,000-gene set list from MSigDB and other prostate-specific gene sets (**Table S4**)

Genes (38): ARID3A ATF2 BCLAF1 CASP8AP2 CEBPB DLX1 E2F1 E2F7 FOXN1 GATA1 GATA4 GTF2B HMX3 HNF1B MYBL2 NFIC NFYA NHLH1 NONO NPAT ONECUT2 PIR PML POLE4 POLR2A POU2F1 POU2F2 PROP1 SIN3A SMAD1 SNAI2 TAF7 TBP TBX5 TCF3 TFAP2C TGIF1 ZBTB7C
Column: NIHMS1774555-supplement-Table_S4.xlsx-LNCaP_MRA-LNCaP_NCOR2_DOWN
Caption: using a previously compiled ~4,000-gene set list from MSigDB and other prostate-specific gene sets (**Table S4**)

Genes (5): CEBPB FOXA1 FOXA2 NANOS1 NR3C1
Column: NIHMS1774555-supplement-Table_S4.xlsx-LNCaP_MRA-LNCaP_DHT_UP
Caption: using a previously compiled ~4,000-gene set list from MSigDB and other prostate-specific gene sets (**Table S4**)

Genes (10): BRCA1 CEBPA EBF1 EP300 FOXA2 GTF2B HDAC2 RELB SOX4 TCF12
Column: NIHMS1774555-supplement-Table_S4.xlsx-LNCaP_MRA-LNCaP_DHT_DOWN
Caption: using a previously compiled ~4,000-gene set list from MSigDB and other prostate-specific gene sets (**Table S4**)

Genes (17): CCNT2 CDX1 DBP E2F1 E2F2 FOXA1 FOXP3 GATA2 GATA3 GLIS1 NFKB1 NFKB2 NKX3-1 PAX2 PAX4 RUNX3 SMC1A
Column: NIHMS1774555-supplement-Table_S4.xlsx-LNCaP_MRA-LNCaP_NCOR2_DHT_COMMON
Caption: using a previously compiled ~4,000-gene set list from MSigDB and other prostate-specific gene sets (**Table S4**)

Genes (7): E2F4 FOXM1 GATA5 HSF1 MYCN SMARCB1 ZNF652
Column: NIHMS1774555-supplement-Table_S4.xlsx-C42_MRA-C42_NCOR2_UP
Caption: using a previously compiled ~4,000-gene set list from MSigDB and other prostate-specific gene sets (**Table S4**)

Genes (16): ATF4 CEBPB E2F6 EBF1 ETV5 FOXD2 HNF4A HOXB9 MYB MYF5 NFIB NR2F1 TCF12 TP53 TRIP10 ZBTB7A
Column: NIHMS1774555-supplement-Table_S4.xlsx-C42_MRA-C42_NCOR2_DOWN
Caption: using a previously compiled ~4,000-gene set list from MSigDB and other prostate-specific gene sets (**Table S4**)

Genes (8): CEBPB CEBPD FOXA1 HLF NR3C1 RAD21 SMC1A TFAP2A
Column: NIHMS1774555-supplement-Table_S4.xlsx-C42_MRA-C42_DHT_UP
Caption: using a previously compiled ~4,000-gene set list from MSigDB and other prostate-specific gene sets (**Table S4**)

Genes (11): EBF1 EP300 ETS2 ETV5 GATA3 HDAC2 NFIC NR2F1 RELA SOX9 TCF12
Column: NIHMS1774555-supplement-Table_S4.xlsx-C42_MRA-C42_DHT_DOWN
Caption: using a previously compiled ~4,000-gene set list from MSigDB and other prostate-specific gene sets (**Table S4**)

Genes (11): EBF1 ETV5 FOXA2 FOXK1 HDAC2 MYBL2 RAD21 SMC1A SMC3 TFAP4 VDR
Column: NIHMS1774555-supplement-Table_S4.xlsx-C42_MRA-C42_NCOR2_DHT_COMMON
Caption: using a previously compiled ~4,000-gene set list from MSigDB and other prostate-specific gene sets (**Table S4**)

Paper: PMC8889623
